Source: Rummagene, which extracts columns of genes from supplementary tables. Genes are given as human symbols even where the study used another organism, and not in the table's order.

Genes (13): USP31, TRIM6, RSU1, RPS6KA2, PNPLA4, USP18, VPS53, NLGN4X, DNAJC15, ABR, TRDN, ATP12A, ZNF439
Column: 42003_2021_Article_2990.nxml--Gene
Caption: For duplications we observed 1**5**  Gene burden results for duplicationsVPS53ATP12AUSP18RPS6KA2RSU1AC008132.1PNPLA4NLGN4XZNF439TRIM6RP11.363G10.2USP31TRDNABRDNAJC15

Genes (954): PEX11A, CAPN14, MACROD2, VWDE, ZNF214, PRORP, ZNF486, PDE4D, NELL1, C11orf65, SEZ6L2, ATP8B3, TEKT1, RBAK, TIMM23B, ZNF682, AKR1B1, CNTNAP2, LRRN2, MGMT, P2RX7, RAD52, ZNF761, ANKRD35, RTN4, NLRP5, FMN1, NEGR1, ZNF160, HIRIP3, FHIT, DTWD2, CNTLN, RMDN2, SLC1A1, GCSH, CNTN5, PTPN18, BCL9, ATP2C2, AASS, DAB1, IRGM, NRG2, MMRN1, OR52E2, MIPEP, MAMLD1, LAT, ZNF736, TUFM, DAB2IP, ZNF536, TTC7B, BMERB1, THUMPD2, EPM2A, IQCC, OR1G1, ZNF347, MUC19, AK3, AKR1B10, BCAS3, CHD1L, APOBEC1, HEXB, XRCC4, CD177, IL1RAPL1, OCM, LPP, DEFA4, NMBR, VWF, UBQLN3, CYP1B1, GLIS3, OR51B6, C2orf80, FER1L6, ERBB4, CDIPT, OR52D1, BMPR2, GYPE, RADIL, MISFA, H1-3, AGBL4, FBLN7, STXBP4, MAGEA8, ST6GAL2, SPDYE16, SLCO6A1, CDC42, AIFM3, TRAT1, CHRNB3, SLCO4C1, ADCY9, MLYCD, IFNE, MTG2, PNPLA4, LUZP4, PRKG1, GP6, PAQR4, TSPYL6, CHRNA7, CTH, TEKT3, LINGO2, WFDC1, PTPRT, PACRG, CDC37L1, DNAAF1, TRPM1, PDGFRL, ZIM3, ANXA11, CHORDC1, ARRB1, DPP6, APOBEC3D, SYCE1L, GSTA2, ZNF611, ZNF722, KIF2B, TENM2, SCEL, RIPOR2, GPR75-ASB3, NECAB2, ZNF845, EYS, KDM4C, SUMF1, TMEM232, FAM168B, F2RL2, NCKAP5, ANO2, PCDHGB4, OR51I2, C16orf89, OR52I2, HSDL1, CDH4, ELP4, CRYL1, TRIML2, TRPV1, ZNF835, NEIL3, RIMBP2, SELP, ZNF679, TEX101, ATG4C, TRIM16, SEC14L5, MTLN, ZNF286A, FAM131C, PHF14, OR52B2, FSIP2, ADAD2, TRIM68, SLFN11, EHD2, PRODH, ACTR3C, NDUFA8, ITPR1, TARM1, CALCOCO2, CELA2B, SMR3B, SUPT3H, MSR1, COL28A1, APBA2, PSG9, CELA2A, ZNF600, LRPPRC, ZNF765-ZNF761, CAPZB, DUXA, AKR1B15, KCNIP4, ELOVL7, ERC1, TCL1B, LMOD1, WDR72, DSEL, OR1D2, PKNOX2, LILRA4, NLRP8, BIK, KRT33B, SYT15, ATP8A2, LRGUK, ZNF350, PREPL, NLRP2, ZNF808, TUBGCP5, MALRD1, ACOX3, ABR, ATM, OR51I1, ZNF528, MDH2, APOL4, NBPF19, SIGLEC6, CYP2C18, KCTD1, EXOC4, PHF21B, PLGRKT, RNGTT, ZNF320, IGSF21, BPIFA2, COMMD1, HNRNPCL2, MGAT4C, EBF1, APOL3, CHST6, CDH18, THADA, PCDHGA1, TTC6, VPS13B, NLRP9, TYW1, TLCD3A, VGLL3, SIGLEC12, RBFOX1, CMSS1, MEIG1, LIPI, PRKAG2, DPYD, LARGE1, AGMO, CST9L, VWA3A, PNLIPRP1, GPHRA, PRAMEF12, MPHOSPH6, XKR5, SLC28A1, CYP2B6, MOSMO, OR4C45, CYFIP1, GRM8, TBC1D5, COL5A2, CNTN4, PKMYT1, MVP, FSCB, GPC5, SLFN13, COTL1, HS3ST4, SLC7A4, AWAT1, SLC39A11, H3C4, FREM1, CEACAM3, MYH11, TMEM87B, CYLC2, EFCAB6, GALC, LRRK2, ADAMTS20, FGGY, DCAF5, SLC3A1, ACP6, PAGR1, ZNF442, AGR3, NCOA4, KCNIP1, PALB2, GYPB, VLDLR, DNAJC24, CLCNKA, RCL1, OR2F2, INSL3, SLC2A7, PLEKHH2, BUB1, OR51E1, LILRA1, CLNK, SFTPA2, CHEK2, CEP57L1, INSL6, ANKRD36, TBC1D22A, P2RX6, CHD9, MBL2, NRXN1, DGCR6, IL32, GALNTL6, UGT2A1, ZNF175, CCDC50, DNAJC5B, ASAH2, WDR93, OTOGL, DMD, MAPT, MAGEA1, PTCHD3, H4C8, PAK1IP1, XG, LYRM4, CPPED1, ABCC9, PRR16, DACH2, TLK1, CSH2, HBG1, ZNF665, PTPRG, TVP23A, CIMIP6, CNTNAP3, CACNA2D4, MTMR8, BTN2A1, OR2A12, ZMIZ1, TMEM185A, FSHR, OSGIN1, NLRP11, SPNS3, TRAP1, USHBP1, ZNF573, ZNF695, CD36, ZNF630, BKGD, GUCA1C, PABPC4L, NUDT7, H4C5, ADARB2, LRRN3, MEAK7, SMR3A, BPIFA1, DTX2, FLYWCH1, ACYP2, CSHL1, OR52E1, CSMD1, PLAC9, OR52I1, CCND3, ASCL3, COXFA4, HS3ST3B1, NIPA1, ATG7, SP4, H4C7, SHPK, VAT1L, PLEKHB2, TVP23C-CDRT4, MTMR10, TPO, TAFA2, PTGIS, LIPC, EHD3, OR6C1, CDH13, NREP, UGT2B15, OR51B2, SPINT4, OR2A5, MIOS, METTL9, ALG1, SLFN12, PI4KA, SAGE1, OR52K1, FAN1, BRCA1, ITGAE, THSD7A, DGKB, WWOX, SRGAP2, RAB19, GLDC, KCNE3, PRKAB2, ECT2L, CDH19, SELENOW, HECW1, H4C6, SSX5, MTUS1, LILRB5, CHLSN, EDA2R, GRIP1, CBR3, TYW1B, NEIL2, OR2D2, ACTN1, SLC38A8, SPATA13, BICD1, EFR3B, NBR1, GPHN, CPXCR1, ZNF124, HDHD5, SLC23A2, ACTRT1, GH2, ZNF626, NOMO3, MPV17L, DNASE1, ZNF92, MZT2A, CCZ1, CRKL, ZNF257, ZNF676, SULT2B1, NPHP1, DLGAP1, TEKT5, ZFAND2A, NPFFR2, C1GALT1C1L, IL33, LILRB3, SULT2A1, VWA1, PRKCA, CEP20, ASPA, PDZD9, OR3A1, FARS2, SFTPA1, CDRT4, COX10, NLRP4, GARIN6, FBXW10B, KRT6B, KCNG4, THSD4, BPIFA3, AR, SLC16A7, GIMAP4, PCDH15, OSBP2, PLPP6, CTSE, ANKS1B, FAM174A, TCFL5, SPNS1, FDFT1, USP29, LIX1L, SLCO1B1, LIAT1, AGPAT5, NAGPA, C6orf52, LRRC4C, MRM3, PTPRD, ZNF185, ZFP42, C8orf48, NALF1, GRID2, CLCA4, ZNF208, GJA5, SLC2A5, MYH13, RNASEH2B, ZNF727, TBC1D26, ENTREP2, JAK2, WDR59, TSHZ2, KRT6A, MARF1, DLGAP2, ZNF610, NRG1, GOLGA6L2, IGSF6, TAOK2, BCHE, LILRB1, PCDHGB2, MFSD1, ZNF407, PLCB1, CNTN6, ITSN1, ZNF83, CSGALNACT1, KLHDC4, SLC19A3, ACSM2B, MRM2, GLOD4, ERG, TUSC3, ZNF28, ADGRL4, KCNV2, LMNTD1, THSD7B, ZNF883, LRRC31, POLR3C, FMO4, PPP1R3B, ANGPT2, MTMR3, CAMKMT, SLC8A1, ZNF57, SPATS2, DLC1, NUBP1, COMMD10, FLYWCH2, GCNT2, OR4C3, RBFOX3, NCAM2, ZNF765, BCL2L11, UTS2B, TRIML1, CRPPA, NRG3, ZNF443, ADGRE1, TAF1C, MYO5A, ZFP37, RGS18, ZNF182, TNFAIP8, C1QTNF9, DPY19L2, PAPOLB, ZNF215, SETMAR, MUC15, OSTN, RLN1, OR51T1, NFATC2IP, RARRES1, CDH1, PAMR1, GPC6, SACS, DEFB1, SRRM4, DIS3L2, TMEM219, ADGRL3, PMP22, TUBA3D, ABCC1, SLCO1A2, ASB3, CYP2C19, ATAD3A, FIBIN, TMEM9B, TMEM231, ERCC8, FOCAD, XYLT1, VPS53, C16orf95, ZNF677, EML6, CTNS, LZTR1, SLC7A2, OR2AG2, AOC1, DOC2B, NKAIN2, PRR32, ABCC6, CDR2, TMEM132D, POLR3E, GPR32, ADAMTS17, MAML2, EEF2K, PRKN, COL21A1, ABAT, ZNF578, TJP1, SMIM3, NLRP7, TMTC2, UGT2B10, RAB17, ARPP19, OR1E2, UQCRC2, LRRC74B, GEMIN4, SLX4, CEACAM5, SHROOM3, LILRB4, CCDC170, MMP26, OCA2, DEPDC1B, ITGA10, RPH3AL, NAALAD2, SNAP29, MAPK3, PDXDC1, IQGAP2, AKAP12, HBD, BARD1, FAM135B, PINX1, ZNF880, DCLRE1C, FMO5, NXN, ZNF77, SLC15A5, SIGLEC5, LUZP2, CMC2, IAPP, MFHAS1, CNBD1, BTN2A2, MTMR7, G6PD, SLC25A24, ZBTB38, NPL, LRRN1, TMEM254, ZNF737, PCDHGA2, OR51S1, PRB2, CD8B2, ABCB5, IMMP2L, SMYD3, CSTL1, LTBP1, SLCO1B3, UPK1B, TRIM21, AADACL3, OR2D3, PRRT2, LILRA3, MALL, PSD3, SMPD4, NXPH1, GRAMD1C, CDYL2, ZNF816, TRIM69, DYNC2H1, RRN3, PRAG1, KCTD13, WASHC2A, MAD1L1, MMP25, TXNIP, ZNF888, SLAMF9, CHST5, TGFBR3, PPP4C, DOCK4, BANK1, SEMA3D, NUDT1, GSTA1, CABS1, AP5Z1, SERPIND1, ULK4, EDA, SULT1A1, FGL1, ANO3, CD19, EPCAM, C11orf16, CALN1, ERLEC1, ARL8B, PKD1L2, STK32B, TUBA3E, PHACTR3, AMZ2, LILRA2, ALDH1L1, TRANK1, OTOA, STS, CASP12, CEACAM18, OR51Q1, METTL22, TNFRSF19, ZNF804B, NDE1, SGCG, RERGL, SPATA6L, MGST1, GYPA, CIMAP2, ALDOA, ZNF90, PNMA5, OR52A1, USH2A, NAALADL2, ZNF415, TANGO2, RNF216, TTC28, ARHGEF38, CLDN23, MERTK, OR51M1, TOGARAM1, SFTPD, CADM2, TPD52L3, OR52H1, PDZK1, ITGBL1, NDUFAF2, FLG, HRG, CLEC3A, NOMO1, SP140L, MRTFA, PROKR2, BTN3A2, CDH7, LILRA5, TCAF1, TRPV3, SPINK5, TM4SF5, UGT2A2, RIGI, ADAMTS18, AUTS2, KLF12, SLC25A21, ZC3H8, CTSB, SLC25A34, PCDH11X, NIPA2, MMD2, FLG2, ZC3H6, MYOM2, MZT2B, NPAP1, SLC22A2, GIMAP6, SUGCT, RDH16, ANAPC1, ERC2, MTHFD2L, DLG2, ZWINT, DERA, APOBEC3G, PTPRM, KRT6C, KIAA1586, OTUD7A, SKI, PMS2, RFLNB, PLD5, SPATA22, BTN3A3, KLF8, DDX53, ATAD3B, ZNF534, OR6B1, SKAP1, OR51B5, ASTN2, SH2B1, BMP5, OR4C5, TRABD2B, CACNA2D1, ABO, FAM178B, TRMT9B, PDPR, OR6A2, PCDH9, OR52M1, GYG2, SYTL2, TTC39B, OPRPN, CEACAM6, LRRC69, HNF4G, BTN3A1, CTNNA3, PIAS3, KLHL1, TENM1, MBTPS1, COL24A1, SNX29, MBD5, OR1A1, EHD4, STPG2, ZSCAN5A, ANKRD36B, SEMA6D, SGCZ, HBG2, SSU72, ZNF607, ANTXR2, ZNF813, BCO1, RGS7, SDK1, ELOA2, CNTNAP5, ANTXRL, DCDC1, C16orf46, PUDP, MCPH1, RP1L1, KLF13, CKMT1A, OR2A2, BBOX1, RAD51B, CADPS, ACOXL, INO80E, CCDC38, BTN1A1, IMMP1L, OR51L1, TRIM32, UNC13C, ZNF468, APOBEC3F, OPA3, SNX8, CADM1, FBLIM1, RARB, A4GALT, ZNF525, DLEU7, SNTG2, ARHGAP11A, CFAP107, QPRT, SEPTIN14, KATNAL2
Column: 42003_2021_2990_MOESM3_ESM.xlsx-ST9-Unnamed_8
Caption: After quality control we detected a mean of 2.9 deletions (standard deviation 1.6) and 2.**5**  Supplementary Data 1-21

Genes (399): SIGLEC6, SMR3A, OR51E1, CADM2, LILRB4, SNTG2, FLYWCH1, VAT1L, MBD5, OR51F2, LRRC4C, TRAT1, C16orf95, OR52R1, LRRN1, MIPEP, FBLN7, WDR72, METTL9, SLC25A24, NEIL2, FREM1, ATG7, LILRA5, ACYP2, KRT33B, SLC25A21, XYLT1, SMPD4, ZNF525, GPR75-ASB3, MACROD2, DSEL, BARD1, WFDC1, WDR59, FARS2, MFHAS1, MEAK7, IL4R, INO80E, DEFB1, BCL2L11, CEP57L1, CSMD1, GPC5, MMP26, OR1A1, SETMAR, SP140L, KDM4C, ANXA11, TRIM21, RBFOX1, MTMR7, USHBP1, KLHDC4, CCDC170, RAD51B, CACNA2D4, ATM, TTC39B, XRCC4, CBR3, CYP2C19, FBLIM1, SLC38A8, MBL2, ZC3H8, ERBB4, MERTK, OR52M1, DCAF5, PRKN, VPS53, CDR2, ENTREP2, CDH19, AKR1B10, SMYD3, DLC1, SLC22A2, RIGI, COMMD10, BTN2A2, RADIL, BUB1, STS, SLC16A7, NIPA1, PMP22, TIMM23B, EML6, TRPM1, TMEM87B, CACNA2D1, EYS, CEP20, VGLL3, LRGUK, FLYWCH2, ANKS1B, CALN1, CDH4, GLIS3, UBQLN3, TRPV3, ARRB1, BTN3A2, C16orf89, SLFN13, DLGAP2, PLCB1, DOCK4, NPAP1, PMS2, DCLRE1C, IRGM, DAB2IP, MFSD1, HSDL1, SDK1, NLRP8, CD19, SLC3A1, P2RX6, NECAB2, KCNE3, SLCO1A2, CYP2C18, TMEM219, DPP6, CNTN5, PTPRM, BPIFA3, ZNF573, HS3ST3B1, OR3A2, NALF1, BBOX1, OR1A2, SPATA13, ARHGEF38, GLDC, PIAS3, PCDH15, STXBP4, NBPF19, ZNF124, NLRP2, APOL3, PHACTR3, NDE1, MTMR10, NRXN1, PREPL, ZNF845, ACOXL, TPO, OR4C5, BIK, TYW1B, TEKT3, BCL9, CPXCR1, MTUS1, SPATA22, UPK1B, TRMT9B, NAALAD2, CAPN14, PDXDC1, FHIT, PLEKHB2, CNTN4, COMMD1, ANKRD36, SIGLEC12, GRAMD1C, ADAMTS18, AGR3, DERA, CNTNAP2, DLEU7, THADA, ADGRL4, CRKL, SUMF1, PROKR2, ATP2C2, VWDE, RBFOX3, DAB1, NLRP11, KIF2B, BMERB1, UTS2B, MALRD1, CEACAM18, PKD1L2, AUTS2, MPHOSPH6, XKR5, AGMO, ANAPC1, SACS, PRAG1, TVP23C-CDRT4, VWF, ZFP42, ZNF804B, BCHE, TGFBR3, LYRM4, ZNF679, PAMR1, LIPC, C1QTNF9B, FAM178B, PALB2, CDH18, FAN1, CTNNA3, PTPRD, COL24A1, IL33, KLF13, PRKAB2, CHEK2, SLFN12, FSHR, CDH13, CHRNA7, ACOX3, CYFIP1, AKAP12, MGST1, TAF1C, ASTN2, NAALADL2, RP1L1, AASS, TUSC3, PI4KA, ATP8A2, KCTD13, PAPOLB, PDE4D, TUBGCP5, LARGE1, CTSB, OR52D1, NCKAP5, OR51S1, KLHL1, PUDP, BTN3A3, GRM8, SHPK, OTUD7A, RNF216, CYLC2, PTGIS, CSGALNACT1, FIBIN, DYNC2H1, SPINK5, APBA2, FAM135B, MAP2K3, ZNF695, NAGPA, DEFA5, NXPH1, IAPP, DLG2, ACP6, CADPS, PRR16, COTL1, RDH16, AIFM3, OR4X1, NEGR1, THSD4, MARF1, ASB3, MYH11, LAT, DPY19L2, MAPK3, COL28A1, LILRB5, THSD7B, BRCA1, MCPH1, ZNF350, NUDT7, SUGCT, NPHP1, ABCC1, OTOA, IL1RAPL1, ANO3, WDR93, RARB, IMMP2L, CAMKMT, C1GALT1C1L, ZNF761, DPYD, SLC39A11, TSPYL6, NREP, ZNF665, TRPV1, SGCG, MOSMO, SULT2B1, FER1L6, A4GALT, PTPRT, ST6GAL2, OR51B5, SERPIND1, CLEC3A, ZNF883, TBC1D22A, MSR1, TNFRSF19, TMEM254, CNTN6, CHLSN, AGPAT5, IGSF21, SEC14L5, MAD1L1, SULT2A1, NLRP5, GRID2, STPG2, OR4S1, RIMBP2, ANKRD35, TOGARAM1, PLAC9, TRANK1, KCNV2, THSD7A, AKR1B15, SFTPD, SLCO1B1, PCDH9, PINX1, NXN, EDA2R, LRRC74B, CDH1, ZNF813, NDUFAF2, FOCAD, ZNF468, MMD2, EXOC4, SLFN11, WWOX, MLYCD, RCL1, MBTPS1, ABO, STK32B, NKAIN2, PKNOX2, MYH13, LINGO2, GPC6, PRKCA, CRYL1, MUC15, MALL, SKAP1, OSGIN1, NRG3, GUCA1C, ZNF607, SGCZ, DMD, GCNT2, SLC8A1, ZNF735, NEIL3, TMTC2, RAD52, PLEKHH2, TEKT5, ULK4, C11orf65, RPH3AL, SLC1A1
Column: 42003_2021_2990_MOESM3_ESM.xlsx-ST10-Unnamed_8
Caption: After quality control we detected a mean of 2.9 deletions (standard deviation 1.6) and 2.**5**  Supplementary Data 1-21

Genes (2266): COBLL1, FLYWCH1, CCDC179, SLC7A4, COL4A4, PIGA, HDIP1, DPY19L2, NFE2L3, CBR1, TCP11L1, NTM, SLC12A6, TERB2, GLRA2, AIFM3, CYB5R4, PLG, RPGRIP1, HS6ST2, EVPLL, SYN1, NLRP4, SLCO1B1, SLC6A3, PPP1R12C, EXOSC7, LAIR2, NPAT, ZNF148, ZNF615, C17orf78, PLEKHB2, SMCHD1, PLEKHG6, ZNF69, CD300LF, COL4A3, THOC6, GRM8, ORC6, CHRDL1, HJV, CLCNKA, TMX3, PSKH2, CLTCL1, DYNC2LI1, HEPH, RNASE2, BICDL2, MED12, CPZ, FBXL7, MRPL36, INTS6L, DZANK1, KIAA1217, RTN4R, ADGRG2, ZNF804B, SETMAR, IGF2R, ZNF213, RPS21, GPR78, ASB12, FBXW4, UGDH, SULT1E1, GRM6, P2RX7, XRCC2, SRD5A2, GSTP1, NLRP7, BCL2L11, ZNF350, DHRS11, MSN, JADE1, WWP2, KANTR, SLC5A4, CHRM3, IFNK, DDX51, RNF135, CRISP2, NPAP1, OR11H6, FOXR2, DIPK1C, MZT2A, SENP5, FTHL17, ZNF613, TRAPPC12, H2BC13, RAB39A, PMS2, PDE4D, CHAT, ATP7A, TSHR, OR51B6, IDS, ABCG8, SACK1E, ARHGEF4, OR52D1, OR13H1, SGMS1, HTN3, SNRPC, XXYLT1, CDR2, ZFX, MROH7, LRRTM3, NEURL3, DGKK, PRPF8, PINX1, GPR143, TTC19, OSBPL11, MVP, CSAG1, BRIX1, RAB5A, COMMD10, LILRA3, NUDT1, GCNT2, RINL, ARHGAP10, DUSP14, TTC23, CD300A, SMG8, GALNT11, MIPEP, MGAT4C, ICA1, ST3GAL2, MTUS1, FBXL14, OR6B1, CNNM4, ABLIM2, MBNL3, ADI1, SGTA, CLNK, FBXO40, ZNF415, AHR, DOCK11, MYADM, NDUFS6, TAFA3, AHNAK2, WDPCP, USP25, ERV3-1-ZNF117, RNF2, ZNF347, MAGED1, ZNF28, ZFR2, PCM1, ZNF518B, PCLO, BCHE, HAPSTR1, ZNF486, RPH3AL, MXRA5, FSHR, PARP4, CDRT4, PTPN18, AADACL3, TRAT1, SYNM, CHST6, BLTP3A, CABIN1, GSDMA, PHKG1, MRS2, PRORP, PABIR3, INAVA, ATP6AP2, DNAJC15, ZNF557, ZNF556, KCNV2, EIF3C, RBM47, TIMM23, TTYH1, WHRN, P2RY10, DDX19A, FAT1, RBM25, DEFB1, HERC2, CTSB, CRYM, KLHL27, P3R3URF-PIK3R3, GPR173, SIGLEC16, TJP2, MRPL40, SP110, TRIM34, WWP1, CLEC3A, REG1B, TTC34, SLC60A2, SMIM20, ZNF365, CYB5D2, KIF25, FDFT1, KLK11, TUBA3D, NUDT8, F10, CD300E, GPR148, ARMCX5-GPRASP2, CNR1, PPP2R5E, H1-1, CFDP1, ZNF45, GSTM5, PSD3, RBAK, TACR1, DIMT1, ZNF92, SLC43A2, CSPP1, SLC16A10, ZNF107, UGT2B4, ATM, DPPA3, ERO1B, NCBP2L, ZNF682, NBPF10, ZNF727, TRIM68, CRISPLD1, MAST2, SULT2B1, UTP14A, CNNM3, YPEL2, GGT1, RTKN2, TRIM64C, BTRC, NUBPL, BMPER, SCARF1, XAGE3, PHF8, KBTBD11, SMS, GALNTL5, SLC25A33, HEATR9, ACACB, AGPAT4, ENTREP2, ASAH2, RTN4IP1, TRNT1, ASMTL, OR2A2, UBAP2, CLBA1, KAT2B, CCT6A, H2BW1, LILRA2, LILRA5, OR51B5, PHYKPL, YIPF4, ZMYM2, ERAP1, ZNF491, PRKCG, SNX19, OTOA, PIWIL1, KANSL1, C22orf23, ZC3H8, PTPRE, TPD52L3, TRAPPC2, RBBP7, CALHM3, BTBD17, HCFC1R1, GRIN3A, MAGT1, NXN, ZNF451, ANKRD33B, TAF15, MCHR2, NFAT5, ASTL, CNDP1, OR51Q1, TIMM21, ADGRL4, GNB4, H3C1, ADPRM, GPCPD1, POLR3F, RPL9, SI, ASB9, C8orf34, VPS53, SRPX, FAN1, CDCP1, USP8, CD9, SH2D1A, SLC34A2, CCT8L2, GABARAPL2, COX10, DIS3L2, LRRC74B, SCCPDH, OR51I1, MT1A, CASP1, TAB3, ACAD10, GRPR, XKRX, TRIM37, ASF1A, CRX, MYC, ANKS1A, CCL5, PIP5K1B, USP50, FPR3, UXT, SFTPD, EFHC2, ARSB, SMG1, SPNS2, MRGPRF, CACNA2D3, P2RX4, OR4B1, UGT2B7, SHMT1, PLEKHA5, KLHL4, SULT1C4, TNK2, TRPM7, LRWD1, COX5B, DOP1B, UHRF2, FAM43A, RTL9, COMT, CAPN10, DSG4, CLCN4, TNR, CNTNAP5, PIK3C3, PPP4C, CASKIN2, RNF17, MMP25, DGCR2, SORD, ROPN1L, GYPA, RAN, GRK3, AUTS2, PICALM, REPS2, SLC24A4, ALKBH4, TENM1, HIRIP3, LITAF, IQGAP1, TEFM, MRM3, PNMA5, YIPF6, TMEM220, KRTAP5-3, LPCAT4, CFP, ZDHHC19, CCL16, TASOR2, DCP1B, P2RX6, GALNT9, ENTREP1, LIX1L, DLG2, DLGAP2, DDTL, STS, RAB40AL, B3GALNT2, LYG1, RPA3, NDUFA1, DUXB, SLC9A7, BMP15, ACACA, GDPD1, LIAS, ARHGAP36, HNRNPCL2, SHROOM4, PSEN1, UPB1, PMM2, CXCL2, PKD1L2, CCDC141, IGLL1, PPEF1, FAM131C, ZNF525, SEC22B, NOMO3, RIOK1, EIF5B, SARAF, TLCD3A, IRAG2, ATPSCKMT, ZNF665, CCDC102B, ABCG5, OR52I1, CCR6, DCUN1D5, TRPM3, TRIM69, SPTSSA, PSMD7, TCEANC, NDUFV2, ADAMTSL3, TBCE, TVP23C-CDRT4, MTNR1A, SHCBP1, BCL9, RBMXL3, IPO11, ATP11C, KIF19, DUXA, DYDC1, ZNF449, LRP2BP, ARGFX, PCID2, TEX13B, ZNF407, LUZP4, CLN8, ZNF99, PRODH, TYRP1, ARL6IP1, ARHGAP22, LSP1, CEP170, PAQR4, VGLL4, BCO1, BTK, FH, NSF, CCDC138, A4GALT, NFAM1, BSPH1, RNF125, CLCC1, RTCB, SUSD2, IL5RA, MCF2, ILRUN, TPO, ATP12A, COX18, TGFBR3, JAK2, LAMA5, ATP2A3, SPANXN4, TRAPPC8, ACSM2A, TYW1, NBDY, NID1, CTNND2, XK, TMEM268, SLC6A19, WASHC2A, KIAA1671, BTBD8, PET117, TRIM6, NOS1AP, GRIN2A, CGNL1, ANKFY1, OR2A5, AGTR2, ZNF354B, TTC28, MMEL1, CAST, SLC41A3, ATG5, DLC1, HECTD1, ZNF736, CHD1L, PTPRD, MYH1, NLRP9, PBDC1, TXNRD2, ABCC5, DRC8, DCC, VPS13A, PITPNA, LIMS1, ZNF81, PRPH, TMEM184C, CD300C, TRIML2, KLK12, IMMP2L, PWWP3B, MOB3B, NOBOX, COL4A6, TVP23B, BIRC6, ARHGEF5, C14orf180, PFKP, CARD11, MCM9, GYG2, TCAF1, PRDM16, RDH13, GTPBP10, ENOX1, CYP2C8, F7, ZNF492, AFF2, DUSP3, OTUD7A, C22orf39, EPHX4, PDZD9, FGA, C8orf74, MEF2A, PTPRM, RBBP9, MRM2, EEF2K, GCSAML, PEX26, OR52I2, CCDC17, PLCB1, RGPD1, HNRNPC, TRIM38, LSAMP, LRIG1, SF3B3, ANKRD17, LYZL6, ATP1B4, DUSP8, HBG2, SAMSN1, ERI1, TEKT3, TECPR2, ANKRD7, VLDLR, WDR70, FCAR, MTMR8, CUBN, EHF, GNB1L, GDPD2, GRAP, RIC1, AKR1C2, DOCK1, MYO3A, ASIC2, IMMT, ASMT, GRM7, EML5, GGT5, PRSS55, PTPRJ, GGNBP2, SPAST, PRPSAP2, PHKA2, ASAP1, DNAI2, CARD16, GSTT2B, MKRN2, SMCO2, ASAH2B, UROC1, FAM151A, VSIG4, APOBEC1, RUFY1, H4C6, NCKAP5, PDE11A, RPS9, GATA4, RREB1, OR1A1, KLHL8, SMYD3, ZNF554, OPN3, MIOS, APBB1IP, MRPL30, DSG3, OR2B11, RFLNB, PDK3, CCDC125, TRIML1, TSLP, PDPR, GOLGA6L2, ADIPOR2, TMEM252, PUDP, ZNF138, LPCAT1, TAFA5, ADAP2, ZNF275, CYB5A, RHOJ, DKC1, NLRC4, HS3ST3B1, IGSF11, KRABD4, LRBA, PITRM1, DTX2, NCAPH, ANKRD36B, POLE4, CD300LB, CASQ2, HIRA, TAF11, DNAAF3, CYP2D6, MCF2L, CDKN2A, JMY, OR2C3, SLCO6A1, TBC1D25, WDR1, ATP6V0A2, BTN2A1, A4GNT, SH2D4A, ZMYM5, ANO2, PRKCE, MAFF, PRKN, ZNF488, HAL, USP18, MT1X, CSF2RA, CA5B, TRDN, OGDHL, GP6, ARR3, WWC3, QRSL1, GTF2H3, TMEM132E, ONECUT1, MYBBP1A, EIF3B, VSTM4, ZFPM2, OR2T8, SNX8, VCL, ABCC6, LAIR1, LRRC28, SP100, DRICH1, SDK1, FCSK, ANKRD30BL, SCG5, INSR, PDCD11, RNF24, MTM1, LSG1, NUDT10, NHS, RNF187, DNER, RMND5A, IRX4, CNTNAP4, OR4C45, ARL13A, NCR1, HAO1, GLIS3, MORN1, ACP7, ELOVL6, LHFPL7, CDC37L1, HTR1E, GUCD1, BRCA1, ADGRA3, CDKN2B, PIK3CA, ZNF286A, MAGEA8, SMTNL2, PTCD3, ZNF737, ACER2, PLS3, CELSR2, ZNF804A, SAXO1, DGAT2L6, APBA1, ANKS4B, ZNF454, TMEM167B, BMX, ISOC1, DUSP28, P2RY1, ZNF700, SRP54, LRCH2, COL6A3, RPF2, CD8A, UBR5, VPS35, LRIG2, NCOR1, WDFY4, CIMAP2, CHN2, THBS2, ZNF765, OCM, PGK1, RESF1, H4C2, KIF4A, TMEM69, RBFOX1, SLC35F2, CD177, FRAS1, CAMSAP2, ZNF98, ACTR3C, DCDC2C, LURAP1, CLN3, SLC7A13, SYCE1L, COQ7, KBTBD8, ATP6V0D2, CDK14, CAP2, ALLC, PSRC1, KIF2A, METTL9, ZNF626, FBXO36, NDC80, ZSCAN5A, SPPL2A, GJA5, KRT6B, SERPIND1, TRMT1L, ART1, SCARF2, C9orf72, TRIM17, MERTK, POLR2J, RAD1, NFATC2IP, TMEM68, GNA14, C1GALT1, POLR2F, MSR1, SORBS2, GAD2, FAM168B, BTN3A3, CSGALNACT1, NANOG, ITPRIPL1, ZNF695, DBR1, MEOX1, RAB17, GPR142, C10orf90, MPLKIP, IFI44, SMIM14, CDC42, METTL4, FRMPD2, TMX4, OPHN1, TMEM121B, C8orf48, ZNF649, SLC17A2, ERCC2, SMOC2, FCN2, H6PD, ATP6V1G1, MSH2, ABCB7, CDIPT, SFTPA2, MRAP, TFRC, MCMDC2, PCDH9, MOSPD2, PRDM1, PPM1E, CFAP96, FRMD1, ARSF, C10orf53, PPP3CC, PDCD1LG2, SPATA22, REG3G, IL34, TMEM219, POLQ, MED15, ZP3, PLGRKT, VPS13D, GALR1, CAND2, LSM8, ZNF473, ZDHHC8, GLOD4, UFSP2, EDAR, TRIM61, ZNF679, TAOK2, OR51M1, H4C5, PTPRH, CCL15, ZNF630, C1QTNF9B, TMPRSS11E, TNNI3, GCNA, WNT5A, SIRT2, SUGCT, CDK13, SEH1L, BMAL2, CBR3, DDX10, OR4K17, CNDP2, YWHAE, ARMCX5, CEP192, CRBN, SUPT16H, GOSR1, MYT1L, TCF24, RPS7, IQCE, CYP4V2, CXCR3, ZNF160, WDR47, SYT15, NLRP11, FAM9A, BTN2A2, NPIPB11, TTC27, DTD1, GIMD1, EP400, ZNF674, KIF1A, LARGE1, STK32B, KMO, SPANXC, ACP6, DCAF12, XKR5, TVP23C, OR51B2, RALBP1, FHIP1A, ZNF70, PAGE5, IL32, KIF26B, LLGL2, MAP3K4, NPY4R, USP29, GPR137B, ZC3H6, AATF, AEBP2, TGS1, NXPH1, NRK, KCTD13, CACNA2D4, UGT2A3, GJA8, OR2A12, DYDC2, YTHDC2, INPP5K, SPAG16, WWOX, TMTC2, RYR3, CPD, GTF2A1L, ARHGEF10, TMEM87B, MBTPS2, PDE8A, ABCC4, ZNF774, HNRNPAB, ELOA2, PI4KA, NRCAM, CXADR, MAPKAPK5, OXR1, KCNH5, GNG4, PXDNL, STARD7, COG4, KRT84, UPF3B, KARS1, CCDC196, RAD54L, RFC1, TJP1, GSTA2, PLD5, LILRB1, VWF, SYF2, NGRN, COLEC11, MYO1C, TERT, XDH, PRKX, RAB41, KAT14, SACS, OFD1, LILRA4, GPR35, MAGI1, RASGEF1C, C10orf71, GSTM2, INSL6, MAPK8, RTL5, ADGRE1, TTC8, ZC4H2, LZTR1, SLC25A26, ERCC6, ACTRT1, LIAT1, F9, FABP1, TERF2IP, NBPF9, UBE2K, SPECC1L, BAZ1A, C18orf63, PTPRN2, TRIP12, GPHRA, PAK5, COTL1, ZNF680, AGMO, ITGA10, TEX48, TEX44, VAV1, KCNMB3, KLHL13, OR51E1, PROZ, SMARCA2, PDE1C, IGBP1, FOLH1, SMARCA1, KRTAP5-5, ASB13, FAM9B, POMGNT1, DDX52, PRRG1, MAGEA11, HMX1, SPATA6L, KIF12, LFNG, KIAA1549L, REG1A, ETV4, MUC4, ZNF729, ADORA2B, MAGEC1, MT1B, SH3GL2, VWA3A, B2M, DNAI7, BLK, DTD2, CDH13, CNTN6, OR11H7, C1QTNF9, MALL, PRAG1, DNAJC21, ANGPT2, CYFIP1, MTLN, MYH11, DNAJC6, BTG3, ARFGEF1, ATXN1, CDYL2, CACHD1, SULT1A1, NUP155, CCDC170, KATNBL1, H3C4, SNAP91, ZNF354A, UGT2A2, NLRP12, PGR, HCLS1, CHRNA7, FHIT, TSEN2, MPP1, FUT3, GSTA5, HEATR5A, HNRNPA2B1, KRT85, VIT, PARG, SULT1A2, TMEM254, CAGE1, CHCHD10, NBR1, ARHGAP15, PRSS3, PMP22, APBA2, CTTNBP2, GPLD1, TTC22, H1-3, SLC1A1, RPS6, TSSK2, DYNLT3, ANKMY1, MORC1, BLTP3B, NOX4, BTN3A2, VAV3, CHST5, NSDHL, CT55, TXNIP, PHEX, ARPP21, PAK2, DGCR6L, BMP8B, VCX2, RMND5B, CLDN6, ANOS1, ANAPC4, CHST13, SNX25, FAM177A1, LILRB3, OR1E2, ARL17A, LYST, ZNHIT1, MYH3, TPCN2, MAGEB3, RCL1, RBM28, STARD8, N4BP2, KRT83, RBP3, SRBD1, TEX47, TSC22D3, DDX59, ZIM3, LCE3D, ACTR1B, PAK3, ZDHHC15, FAM178B, LAT, TUBGCP5, PRKAB2, DIPK2B, ADRM1, MED13, OR52H1, CYP4F3, BMERB1, ATP2C2, C22orf42, OR2L13, INO80E, SLC16A1, FXN, TCTN2, EIF2S3, MYH4, MAMLD1, PKMYT1, SETD4, CMBL, ZZEF1, KLK13, OR52K1, RDM1, SPNS3, RANBP2, ZNF133, CLPTM1L, ZFP42, RGS7, MPHOSPH6, TRMT2A, IL4R, RFPL4B, RHAG, CLEC4C, SWT1, SLC10A2, ARL14EPL, TRIM58, MZT2B, SH3TC1, HTRA3, TMEM132C, CHRFAM7A, FAM47A, ZDHHC3, SLC2A11, GPHB5, OR1C1, ZNF611, OR4C5, CALHM2, ZNF100, BCR, ALDH2, KCNE2, LUZP2, HIPK3, ITPRIPL2, HK2, TBC1D26, DEFA4, TRIM16, SLC38A11, ZNF845, CHRM5, FMN1, BTN3A1, EAPP, STXBP5L, RIMBP2, LAMP2, SPSB1, SVIP, ADAMTS18, CFAP100, ZNF614, CNTNAP2, CPLANE1, EPSTI1, SNX6, CMA1, PTPRG, ANAPC5, TRIM5, GPR39, DEFB134, SP140L, MOSMO, CXorf58, DPCD, CFAP97, ZNF208, CHIC1, AGR3, FANCB, DGCR6, PDHA1, ZFAND4, UBE3D, DHRS3, PRKACG, NRG3, FAM117B, SGCZ, OR11L1, SERPINA7, TUBA8, LRRC30, RBM3, DCDC2, SLC5A7, DOP1A, G6PD, BHMT2, URB1, PLD4, MMUT, ZNF879, GSTT2, PDE3B, MPHOSPH8, PASD1, HK3, ZFYVE1, RCAN1, H4C7, ZNF813, RPGR, MYOM2, MAP3K15, CDH18, PNPT1, PUS1, FAM47B, PSPH, MFN1, SLC2A9, SLC22A2, TMEM225B, SGSM1, DZIP1L, SLC16A14, MON1B, THOP1, ANKS1B, PACSIN2, PRR11, IL13RA1, HTR2C, FUT6, SH3RF1, GEMIN4, CETN2, PDS5A, PGM5, CD160, GPC5, REV1, SEZ6L2, F8, UMAD1, OPCML, SLC19A3, SLC25A53, PLIN2, ALDH3B2, MAGEA10, ZNF320, GAS7, MOSPD1, GAB3, NUDT2, SKA1, TRIT1, ATXN3L, UQCRC2, SHLD1, BCLAF3, XG, GYPE, CCDC110, TSEN54, MRPL1, CLDN10, ARHGAP42, OR4C3, RHBDD1, AP3S1, LOC102725191, DACH2, ADCY8, REEP1, UPRT, TRIM6-TRIM34, ZNF765-ZNF761, TMEM185A, SLC30A6, IL17RA, STON1, LAMA1, DENND4C, AKR1C3, ALPI, TTYH3, ADAT1, COL27A1, SLC2A14, SYAP1, TMEM40, SMYD1, DEPDC7, PDZK1, SNX4, ADAMTSL1, PAPOLG, GREM1, MTMR10, GGPS1, ATP6V1C2, FAM216B, AHCTF1, ITIH6, RGMA, CDH19, KDM6A, GDNF, LILRB4, MAGEB6, NPHP1, SEMA4F, HBG1, CREM, VWA8, VEGFD, MIS18BP1, SLC15A4, CSMD1, NLRP5, RTL10, MYO19, CASP5, RECQL5, GAB4, SSX7, STEAP2, ACTR3B, FRMPD4, GALNT17, AKNA, BBOX1, MYH8, RRM1, FERMT2, DPPA4, HS6ST3, DHX8, KIAA1586, DMGDH, CNTN4, ZNF888, UGT2A1, DEFA6, DAP, ALDOA, VAT1L, MRPL35, RBM19, RANBP1, CCSER1, ERC2, TFDP2, KRT8, FRMD7, ZNF331, STON1-GTF2A1L, KRT6A, LTBP1, FGF13, ROPN1B, SCN7A, RPS6KA3, M1AP, UBE2R2, FANCM, SNRPD3, MICALL1, ZNF862, TFB2M, CCL1, TPTE2, SULT1B1, ACOT11, EMC7, NUTM1, HOMER1, KIF13A, OR52M1, PACRG, SYN3, APOD, STX2, NAT1, ICA1L, ZNF93, CFAP47, TEX11, MCTP2, TTC23L, LTA4H, PIWIL3, CUL2, SPATA13, GABRA3, CDC45, TRPC5, VWA3B, AWAT2, ZNF90, MAPK3, HSPH1, DAB1, DPP6, KLC3, PNMA3, EXO1, ANXA11, ARHGAP28, ANKRD23, UBE2G1, OR51E2, HTR3C, GEMIN8, ZNF432, AK3, UGT1A10, DLG3, C21orf91, HELT, TMEM231, SEC23B, EPB41L2, DYNC2H1, RHOU, MYLK3, AWAT1, PDE4DIP, HPCAL4, XKR6, POLR3E, ADA2, CPXCR1, TPST1, CEACAM6, TMEM131, FOXI2, ADAMTS17, PARN, PSPC1, FAM149A, UGT2B10, CRISP1, SESTD1, OR51I2, H2BW2, PGPEP1L, MAP7D2, PRMT9, DMXL1, CLTRN, ADAMTS2, TAMM41, SLC39A9, NKAIN2, TMEM186, SNRNP200, MMGT1, CTNNA3, EGFL6, ARMC8, GPC4, RAF1, TMEM127, PLCB4, KMT2C, DCX, SKA2, ARHGAP5, CLRN3, TANC2, LILRA1, PDLIM5, FBXW10B, ALKBH2, KIF24, PDGFD, P2RX1, SMPD4, CHD2, USP26, ZNF257, ERC1, ULK1, ZNF639, AMACR, LILRB5, MAGED4, UNC93A, TMC7, IL27, ZNF75D, DNAH17, PPARGC1A, TSPYL2, SYTL5, PZP, OR1G1, KLF12, RP9, HNF1B, NUP98, PSMA6, N4BP3, NTAN1, SH3KBP1, KANSL3, CUL5, AMMECR1, TSPAN9, PARD3, C2orf92, MMP17, USP7, KLF13, AMER3, NPBWR1, TBC1D22A, LOC100533997, MEI4, WDR19, CYLC2, ADGRL3, NAT2, CDH12, BDP1, SCLT1, NIPA2, ZNF600, GNL3L, CDC25A, LYN, RCOR1, NTF3, PPIE, F2RL1, CHRNA10, IL1RAPL2, GABRE, ANAPC1, CLDN15, GLYATL3, FAM133A, ARHGAP6, MSMB, MT1H, CXorf66, TRARG1, LEPROT, TMSB15B, RAD52, NQO1, UFD1, TIMM23B, UBQLN3, OR4L1, MAD1L1, F11, WDR64, PNPLA4, GUCA1C, H1-2, PIR, SULT1C3, CAMKK1, USP30, ALDH1L1, NLGN4X, ARSH, TXLNG, PDLIM3, FIBIN, CARHSP1, CEP85L, STK26, LHCGR, TAF13, PSMD10, NLRP13, CHST7, ZNF124, PCDH11X, SLC5A10, EML1, DHCR24, BRAT1, C22orf15, B3GLCT, NCOA4, DMRTA1, ACE2, LGSN, KLHL15, NR0B1, ANKRD36, ZNF616, CD8B2, GK5, PXDN, OR5AU1, ZFP2, MEIG1, TMEM192, OLFM1, ANKRD35, CLDN12, ZNF433, GLDC, EPS8L1, LHFPL1, TNFAIP8, COL26A1, LNPEP, XRN1, NOX1, SPDYE16, NPS, AKR1A1, GDF3, NCBP3, PP2D1, KATNAL2, ZNF763, EPRS1, PRRT2, KLF8, PIGW, PRIM2, ZNF185, MYO15B, ACTRT2, ELAPOR1, SCIN, ZNF468, TRIM60, TLR3, DCAF4, EVA1C, ERV3-1, AMELX, ITM2A, ADCY2, LINC02210-CRHR1, SNAP29, SP140, TRIM21, PPP1R3B, PPP4R3C, GPBP1L1, RNASEH1, ATP11A, XYLT1, HFE, SEL1L3, POM121, DIAPH2, TBL1X, ZNF182, OXA1L, BFAR, BMPR1B, COL28A1, SSR1, GSTA1, SNTB1, RP1L1, CAMP, RP2, PPFIBP1, KRT86, ATF7IP2, DMRT2, GABRQ, CRK, SSX5, CNTNAP3, OTUD6A, TEX101, VANGL1, SLCO4C1, SLC12A7, ZNF722, CD19, SLC45A2, TBC1D9B, HDHD5, TANGO2, HDX, TWSG1, ZNF577, KLRB1, GBA3, DGKB, ST6GAL2, LAS1L, CSN1S1, ZNF43, FBXW10, NUDT7, AKAP13, RRN3, SLC3A1, MARVELD2, ZNF676, NASP, FGL1, PDXDC1, TSPAN1, ROS1, L3MBTL4, LRPPRC, GYPB, ACY3, ARHGAP11A, CHORDC1, PPP1R2, NMUR1, CYSLTR1, P2RY4, ZNF253, MPV17L, ZNF761, POLL, GULP1, ATR, FMR1NB, IL1RAPL1, EDA, PIAS3, CNST, ARSL, TNFRSF19, CECR2, TMEM273, PLPP6, MED14, MAGEB1, GPRC5C, LVRN, RELN, FER1L5, DEFB106A, LILRB2, RFPL2, HTR3D, SLC22A1, CCNY, IGSF6, SH3D19, WNT5B, SNTG1, MAGEC3, H4C8, ABAT, CFAP107, OCLN, QSER1, GLA, SV2C, ZSCAN20, DGCR8, POLR3C, GPSM2, NAP1L3, SIMC1, UGT2B11, TUSC1, RNPEPL1, REV3L, ALKAL1, BRDT, PPP2R3C, NUP153, NAALAD2, AFF1, BPIFC, ZNHIT3, DCAF5, OR52B6, SEMA5A, APOO, CRCT1, PPP1R42, MAGEB2, CIAO1, CSTF3, MSRA, CXorf38, EIPR1, ACSM2B, PLEKHD1, ACOXL, DERL3, CA3, DNAH14, LRTM2, ENOX2, LPA, ZC3H12B, MYL12B, SKI, KRCC1, TYW1B, CDCA4, TIMM22, MARF1, TRMT44, ART5, CPAP, SFSWAP, CD300LD, RGPD5, TFDP3, FAM185A, TRPM1, EDA2R, ZNF697, AKR1C1, GLG1, PRAMEF12, ARL4D, CASP4, NHSL2, TTLL2, FCN1, NLRP3, CRCP, APOBR, CTPS2, NIPA1, RASGRP3, AQP12B, PRDM14, RRM2B, BCAT1, DCLRE1C, NDUFV1, AGPAT5, NDE1, HAUS6, AARS1, TMEM169, CLDN34, AGAP1, ARVCF, PPM1B, OR2AK2, CRLF2, LANCL3, CD8B, ESRRG, BBS9, PAGR1, ZNF440, IGF1R, SACK1G, NSUN7, GLT1D1, ZNF555, CA1, RNF130, ST18, WDR13, H1-6, CST5, CD86, AKAP14, ZXDC, AMBP, ALOX15, QPRT, NOMO1, MAGEA1, ORAI2, ANKRD12, RAD17, NLRP8, TASL, CAMKK2, CENPQ, AMER1, IL13RA2, CEP20, MAPK9, CASP12, ACSM1, MYH13, KLKB1, AVEN, SH2B1, OBSCN, SMIM31, MMP11, RB1CC1, ANTXRL, TUBA3E, MCPH1, DPPA2, SLC24A2, AR, BHMT, ATP5MK, SLC7A7, SGCG, KDM4C, GLYATL2, STRN, ACAT1, KLK10, CYP2D7, HCCS, CD274, RTL4, NBPF19, SULF2, JADE3, TMEM50A, ZNF439, XKR3, AKNAD1, CHST12, SOWAHC, POLA1, FMO5, TSNARE1, ZNF200, CGA, SLC5A1, UGT2B15, A1CF, FUT8, OTC, SULT1C2, MEAK7, MRAP2, STK38L, LRRC18, MSL3, OR3A1, CEMIP2, ARID4B, VSIG1, SMARCB1, GAB1, LINGO2, MID1, AFDN, POLR1A, PARS2, NEIL2, FAM8A1, CERS3, HTR5A, NLGN1, EIF2B1, PLAC9, C1GALT1C1, MAGEB16, ATAD5, RAP1GAP2, TUBGCP3, KCNE1, GUSB, ANKRD39, CSMD2, TMEM132D, RNF216, UBAP1, METTL22, CYRIB, GBA1, GMCL2, PPP1R13L, DPRX, H1-4, C11orf65, ACOT9, ZNF841, GRID2, ZCCHC12, ADGRD1, CRYBG1, FKBP6, CCDC91, ARL15, CYP2R1, CYBB, ADAMTS19, ZNF195, HMGN5, PRR32, CEP162, GPM6B, RHCE, TBX1, H2AP, ACOX3, LRRC75B, CABLES2, EPCAM, FAM156A, TUSC3, IGSF1, SUMF2, CAPN6, FBLN7, KLF15, PRSS48, TTYH2, ABR, PCYT1B, SGF29, SLC6A18, MLPH, CALN1, ARID5A, POLDIP3, GRXCR1, SFTPA1, ANO5, SLC6A14, ZNF85, SLC39A14, PIK3R3, TRPV1, RGL4, ERAP2, GPHN, SPNS1, ZNF787, SUMF1, NELL1, DRGX, RAI14, SOX7, FOXQ1, SELENOW, ZNF83, SYNRG, CYP4F12, KLHL22, BUB1, SAGE1, TSPAN7, TMEM255A, WDR36, TUFM, CRISP3, SLN, DOC2B, CRLF3, MCTS1, KRTAP5-4, CDH1, OR2F2, WNK3, CACNA2D1, OR51B4, PADI3, GCC2, SYK, NIPSNAP2, RNF138, SULT2A1, RSU1, TCERG1L, NLRP2, GOLGB1, MID2, MTX2, TRPC6, IL3RA, SLC25A24, SH3RF3, DCPH1, RAB9A, APELA, KRT6C, IFT22, FBXO15, CFAP69, TADA2A, H2BC5, ABCC1, VRK3, LMAN2L, ESS2, KLB, ZNF74, GK, DMD, LEPR, CRKL, MAP4, SHROOM2, CCT5, RLN1, XRCC5, LURAP1L
Column: 42003_2021_2990_MOESM3_ESM.xlsx-ST11-Unnamed_8
Caption: After quality control we detected a mean of 2.9 deletions (standard deviation 1.6) and 2.**5**  Supplementary Data 1-21

Paper: PMC8766486 (part 1 of 3)
